Paper: PMC3260375
Gene lists read by software from the paper's tables and supplementary files (Rummagene). Names were converted to human gene symbols, whatever the organism studied; row order is not kept.

Column: v1.xml-Table_2-Gene
Genes (5): ATG16L1, HLA-G, HSPA1B, TAP2, VARS1
